Source: Rummagene, which extracts columns of genes from supplementary tables. Genes are given as human symbols even where the study used another organism, and not in the table's order.

Genes (27): AIF1, AOAH, BTNL2, CUTA, CYP3A43, HLA-DOB, HLA-DPB1, HLA-DQA1, HLA-DQA2, HLA-DQB1, HLA-DQB2, HLA-DRA, HLA-DRB1, HLA-DRB3, HLA-DRB4, HLA-DRB5, IL1RN, IL38, IL6R, MPIG6B, NEU1, RNASE2, TAP2, TDRD10, UBE2Q1, UBTF, ZNF749
Column: il6_gwas_supp_tables_hmg_11012021_ddab023.xlsx-Table_7_Gene_Expression_Asso-Unnamed_13
Caption: We identified 94 variants that were genome-wide significantly (Pdiscovery < 5.0 × 10−8; **Supplementary Material, Table S1**)  Click here for additional data file

Genes (38): ALDH1A1, AOAH, ARHGAP24, ASGR2, CSNK2A1, CUTA, DEF8, F13A1, HLA-DOB, HLA-DQA1, HLA-DQA2, HLA-DQB1, HLA-DQB2, HLA-DRB1, HLA-DRB3, HLA-DRB4, HLA-DRB5, HTRA1, IL1RN, IL38, IL6R, LRPAP1, NENF, NRG1, PBX2, PLPP5, PSD4, RNASE2, RPL34, SLC20A1, SSRP1, TAP2, TNXB, TOMM22, UBE2Q1, ZNF20, ZNF672, ZNF749
Column: il6_gwas_supp_tables_hmg_11012021_ddab023.xlsx-Table_7_Gene_Expression_Asso-Unnamed_261
Caption: We identified 94 variants that were genome-wide significantly (Pdiscovery < 5.0 × 10−8; **Supplementary Material, Table S1**)  Click here for additional data file

Paper: PMC8098112
